Paper: PMC8188603
Gene lists read by software from the paper's tables and supplementary files (Rummagene). Names were converted to human gene symbols, whatever the organism studied; row order is not kept.

Column: 9941791.f2.txt--Unnamed_0
Caption: Diseases: DPN-related targets were obtained  Click here for additional data file
Genes (1087): AQP1, B2M, BBIP1, BBS1, BBS10, BBS12, BBS2, BBS4, BBS5, BBS7, BBS9, BCHE, BCL2, BCS1L, BDNF, BEST1, BIN1, BLK, BLOC1S1, BMP2, BMP6, BSCL2, BTNL2, C19orf12, C3, C4A, C4B, C4orf54, C9orf72, CAPN10, CBLIF, CCK, CCL11, CCL2, CCL3, CCL4, CCL5, CCN2, CCND1, CCR5, CCR6, CCT5, CD19, CD1D, CD1E, CD2, CD274, CD28, CD34, CD36, CD38, CD3D, CD4, CD40, CD40LG, CD44, CD63, CD69, CD80, CD86, CD8A, CDC123, CDH23, CDHR1, CDIN1, CDKN1C, CDKN3, CEBPA, CEL, CELSR1, CELSR3, CEP164, CEP250, CEP290, CEP78, CERKL, CETP, CFAP418, CFB, CFH, CFHR2, CFL2, CFTR, CHM, CHRM1, CHRNG, CIDEC, CISD2, CLCNKB, CLIP2, CLN3, CLPB, CLRN1, CLU, CNBP, CNGB1, CNGB3, CNOT1, CNR1, CNTF, COG2, COMT, COQ7, COQ8A, COQ9, CORT, COX10, COX15, COX4I1, COX6B1, COX8A, CP, CPE, CPOX, CPT2, CRB1, CREB1, CREBBP, CRH, CRIPTO, CRP, CRX, CRYBB2, CS, CSF1, CSF2, CSF3, CSN1S1, CST3, CTDP1, CTNNB1, CTSB, CTSD, CUBN, CXCL10, CXCL12, CXCL8, CXCR3, CXCR4, CYBB, CYCS, CYP17A1, CYP19A1, CYP1B1, CYP21A2, CYP27A1, CYP27B1, CYP2C19, CYP2C9, CYP2D6, CYP2E1, CYP2U1, CYP4V2, CYP7A1, CYP7B1, DBH, DCTN1, DCTN2, DCX, DDB2, DDC, DDHD2, DDIT3, DDX41, DEGS1, DES, DGUOK, DHCR24, DHDDS, DHH, DHX38, DICER1, DKK1, DLK1, DLL1, DMD, DMPK, DMXL2, DNM1, DNM1L, DNM2, DNMT1, DPP4, DPYSL2, DRD2, DRD4, DST, DSTYK, DYNC1H1, DYSF, ECEL1, ECHS1, EDN1, EDN3, EDNRB, EFEMP1, EGF, EGFR, EGR2, ELN, ELOVL4, ELOVL5, ELP1, ELP4, EMD, ENG, ENO2, ENPP1, EP300, EPHB4, EPO, EPOR, EPRS1, ERBB2, ERBB3, ERCC1, ERCC2, ERCC3, ERCC4, ERCC5, ERCC6, ERCC8, ERLIN1, ERLIN2, ERMAP, ERN1, ESR1, ESR2, ETFDH, ETHE1, ETS1, ETV1, ETV6, EWSR1, EXOSC2, EYS, F2, F2R, F3, F5, F8, F9, FBLN5, FBN1, FBXL4, FCGR3B, FDXR, FEN1, FFAR4, FGD4, FGF14, FGF2, FGF21, FGFR1, FIG4, FIS1, FKRP, FLNA, FLNC, FLT1, FLVCR1, FMR1, FN1, FNDC5, FOS, FOXC2, FOXG1, FOXH1, FOXM1, FOXO1, FOXP3, FOXRED1, FSCN2, FST, FTH1, FTO, FUS, FUT1, FXN, G6PC1, G6PC3, G6PD, GBE1, GC, GCG, GCGR, GCH1, GCK, GCKR, GCLC, GDNF, GFI1, GFPT1, GGT1, GGTLC3, GH1, GHR, GHRH, GHRL, GIP, GJB1, GJB2, GJB3, GJB4, GJC2, GK, GLIS3, GLO1, GLP1R, GLRA2, GLRB, GNB1, GNB3, GNB4, GNRH1, GP1BA, GPD2, GPR101, GPR83, GPT, GRIN2B, GRM4, GRP, GRPR, GSK3B, GSN, GSR, GSTM1, GSTP1, GTF2I, GTF2IRD1, GUCY2D, GUSB, GYG1, GYPB, GYS1, GZMB, H6PD, HBB, HCRT, HCRTR1, HCRTR2, HECTD4, HERC2, HESX1, HFE, HGF, HHEX, HIF1A, HINT1, HJV, HK1, HK2, HMBS, HMGB1, HMGCR, HMOX1, HNF1A, HNF1B, HNF4A, HP, HPRT1, HR, HRH3, HSD11B1, HSD11B2, HSD17B4, HSD3B1, HSPB1, HSPB2, HSPB3, HSPB8, HSPD1, HSPG2, HTR2A, HTT, ICOSLG, IDE, IDH3B, IER3IP1, IFIH1, IFNA1, IFNB1, IFNG, IFRD1, IFT140, IFT172, IFT27, IFT43, IFT88, IGF1, IGF1R, IGF2, IGF2BP2, IGF2R, IGFBP1, IGFBP2, IGFBP3, IGFBP7, IGHMBP2, IKBKB, IL10, IL12B, IL13, IL15, IL17A, IL18, IL18R1, IL1A, IL1B, IL1R1, IL1RN, IL2, IL23R, IL2RA, IL3, IL4, IL5, IL6, IL6R, IL7R, IMPDH1, IMPG1, IMPG2, INF2, INPP5B, INPPL1, INS, INSR, INVS, IQCB1, IRF5, IRS1, IRS2, ISL1, ITGB2, ITLN1, ITPR3, JUN, KBTBD13, KCND3, KCNJ1, KCNJ10, KCNJ11, KCNJ13, KCNJ5, KCNQ1, KCNV2, KDM4C, KDR, KDSR, KIF11, KIF1B, KIF1C, KIF7, KISS1R, KIT, KIZ, KLC2, KLF11, KLHL40, KLHL7, KLK8, KNG1, KRT1, LCN2, LDB3, LDLR, LEP, LEPR, LGI4, LIFR, LIG1, LIG3, LIG4, LIPC, LIPE, LIPG, LMNB1, LMNB2, LNPEP, LOC102723407, LOC102724197, LOX, LOXL1, LPIN1, LPL, LRBA, LRP5, LRP6, LRRK2, LTA, LTBP3, LZTFL1, MB, MBL2, MBP, MC3R, MC4R, MCHR1, MCM3, MECP2, MED25, MEFV, MEN1, MERTK, MET, MFF, MFN1, MFN2, MGAM, MGME1, MGP, MICU1, MIF, MITF, MKKS, MKRN3, MKS1, MLC1, MLN, MLXIPL, MME, MMP14, MMP2, MMP3, MMP9, MOG, MORC2, MPO, MPV17, MPZ, MRE11, MRGPRX2, MRPL44, MT-CO1, MT-CO2, MT-CO3, MT-CYB, MT-ND1, MT-ND2, MT-ND3, MT-ND4, MT-ND4L, MT-ND5, MT-ND6, MTFMT, MTHFR, MTM1, MTMR2, MTNR1B, MTOR, MTRFR, MTRR, MTTP, MUC1, MUSK, MVK, MYC, MYCN, MYD88, MYH14, MYH6, MYH7, MYOC, MYOD1, MYOT, NBN, NDN, NDP, NDRG1, NDUFB11, NDUFB3, NDUFB8, NDUFB9, NDUFS1, NDUFS2, NDUFS3, NDUFS4, NDUFS6, NDUFS7, NDUFS8, NDUFV1, NDUFV2, NEB, NEDD4, NEFH, NEFL, NEFM, NEK2, NETO1, NETO2, NEU1, NEUROD1, NEUROG3, NF1, NF2, NFASC, NFE2L2, NFKBIA, NGF, NGFR, NGLY1, NKX2-5, NKX6-1, NLRP3, NMB, NMS, NMU, NMUR1, NMUR2, NOD2, NOP10, NOS2, NOS3, NOTCH1, NOTCH2, NOTCH2NLC, NOTCH3, NPB, NPBWR1, NPBWR2, NPC1, NPC2, NPFF, NPFFR1, NPFFR2, NPHP1, NPHP3, NPHP4, NPHS1, NPM1, NPPB, NPS, NPSR1, NPTN, NPTX2, NPVF, NPW, NPY, NPY1R, NPY2R, NPY4R, NPY4R2, NPY5R, NR0B1, NR0B2, NR1H2, NR1H4, NR2E3, NR3C1, NR3C2, NRG1, NRL, NRP1, NRP2, NSD1, NTF3, NTF4, NTRK1, NTRK2, NTS, NUBPL, NXPH2, NXPH3, NXPH4, OCA2, OFD1, OGT, OLR1, ONECUT1, OPN1LW, OPN1MW, OPN4, OPN5, OPRD1, OPRK1, OPRM1, OPTN, ORM1, ORM2, OTOF, OTX2, OXT, PAEP, PC, PCBD1, PCDH15, PCK1, PCK2, PCNT, PCSK1, PCSK1N, PCSK2, PCSK9, PDCD1, PDE3B, PDE4D, PDE5A, PDE6B, PDE6C, PDE6G, PDGFB, PDGFRB, PDK3, PDP1, PDSS1, PDX1, PDXK, PDYN, PDZD7, PENK, PES1, PET117, PEX1, PEX10, PEX16, PEX19, PEX2, PEX3, PEX5, PEX6, PEX7, PF4, PGF, PHF6, PHOX2B, PHYH, PIK3CG, PIK3R1, PIK3R5, PIKFYVE, PINK1, PITPNM3, PJVK, PKD1, PKD1L3, PKD2, PKDREJ, PLCG1, PLD3, PLEC, PLEK, PLEKHG4, PLEKHG5, PLG, PLIN1, PLK3, PLP1, PLTP, PMCH, PMM2, PMP2, PMP22, PNKP, PNLIP, PNOC, PNPT1, POC1B, POLG, POLG2, POLR3B, POMC, POMGNT1, PON1, PON2, POU3F4, POU4F1, PPIF, PPOX, PPP1R3A, PPP2R2B, PPY, PRCD, PRDM10, PRDM12, PRDM16, PRF1, PRG4, PRICKLE2, PRKCB, PRKCD, PRKCG, PRKCZ, PRKG1, PRKN, PRL, PRLH, PRLHR, PRMT7, PRNP, PROC, PRODH, PROK2, PROKR1, PROM1, PRPF3, PRPF31, PRPF4, PRPF6, PRPF8, PRPH2, PRPS1, PRPS1L1, PRTN3, PRX, PSMB8, PSMB9, PSMD9, PSTPIP1, PTCH1, PTEN, PTGS1, PTGS2, PTH, PTH2, PTK2B, PTPN1, PTPN11, PTPN22, PTPN3, PTPRC, PTPRN, PTRH2, PTS, PUS1, PYGM, PYY, QRFP, QRFPR, RBP3, RBP4, RBPJ, RBPJL, RD3, RDH11, RDH12, RDH5, REEP1, REEP2, REEP6, REL, REN, RET, RETN, RETREG1, RFC1, RGR, RGS9, RHO, RIMS1, RLBP1, RLN2, ROM1, RP1, RP1L1, RP2, RP9, RPE65, RPGR, RPGRIP1, RPS27, RPS6KB1, RRM2B, RS1, RYR1, S100B, SBF1, SBF2, SCG5, SCO2, SCP2, SCT, SCYL1, SDHB, SDHC, SDHD, SELE, SELL, SELP, SEPTIN9, SERPINC1, SERPINE1, SERPINF1, SERPINF2, SETX, SGCG, SGK1, SGSH, SH2B3, SH3TC2, SHBG, SHC1, SHH, SI, SIL1, SIRT1, SIRT3, SIX3, SLC4A1, SMC1A, SMC3, SMN1, SMN2, SMPD1, SNRNP200, SNRPN, SOCS1, SOCS3, SOD1, SOD2, SOD3, SORCS1, SORCS2, SORCS3, SORD, SORT1, SOX10, SOX13, SOX2, SOX9, SP1, SPG11, SPG21, SPG7, SPINK1, SPON1, SPP1, SPTBN2, SPTBN4, SPTLC1, SPTLC2, SPX, SRC, SREBF1, SREBF2, SRP54, SST, SSTR1, SSTR2, STK11, STK39, STUB1, STX3, SUCLG1, SUFU, SULT2B1, SUMO4, SURF1, SYNE1, SYP, SYT2, SYVN1, TBC1D4, TBCD, TBCE, TBP, TBXT, TCF7L2, TCIRG1, TDP1, TEK, TF, TFF2, TFG, TFR2, TFRC, TG, TGFB1, TGFB2, TGFB3, TGFBR1, TGFBR2, TGM2, TH, THBD, THBS1, THPO, TIMMDC1, TIMP1, TIMP2, TIMP3, TK2, TKT, TLR1, TLR10, TLR2, TLR3, TLR4, TLR5, TLR6, TLR7, TLR8, TLR9, TMEM126B, TMEM67, TMPRSS6, TNF, TNFRSF10C, TNFRSF11B, TNFRSF1B, TNFRSF25, TNFSF11, TNFSF13B, TNNT1, TNNT2, TOMM40, TOP1, TOP3A, TOPORS, TP53, TP53INP2, TPM2, TPM3, TPO, TREX1, TRH, TRIM32, TRPM8, TRPV1, TRPV3, TRPV4, TSC1, TSC2, TSPO, TTBK2, TTC21B, TTC8, TTLL5, TTN, TTR, TUB, TUBB3, TULP1, TWNK, TXN2, TXNIP, TYMP, TYR, TYRP1, UBE2L3, UBTF, UCHL1, UCN, UCP1, UCP2, UCP3, UGT2B7, UMOD, UNC119, USH1C, USH1G, USH2A, USP8, UTS2, VCP, VDR, VEGFA, VGF, VHL, VIM, VIP, VPS13B, VPS33B, VRK1, VSX2, VTN, VWF, WDPCP, WDR19, WDR76, WDTC1, WFS1, WNK1, WRN, WT1, XBP1, XK, XPC, XRCC1, XRCC4, ZFP57, ZFYVE26, ZFYVE27, ZMPSTE24, ZNF408, ZNF513
